Paper: PMC7402167
Gene lists read by software from the paper's tables and supplementary files (Rummagene). Names were converted to human gene symbols, whatever the organism studied; row order is not kept.

Column: Data_Sheet_1.xlsx-Table_S1-Table_S1_Comparison_of_expression_profiles_obtained_from_qRT-PCR_and_RNA-Seq; Data_Sheet_1.xlsx-Table_S1-Unnamed_6
Caption: that the expression of ST3GAL1, ST6GAL1, and ST6GALNAC6 was relatively higher than other sialyltransferases (**Table S4**)  Comparison of expression of glycogenes and biomarker candidates in RNA-Seq data extracted from TCGA-LIHC  Click here for additional data file
Genes (181): ALG6, SLC35B3, ALG12, GAL3ST1, CHST4, FKTN, A4GALT, CHST10, B3GAT2, POFUT4, UST, ST6GALNAC4, GALNT13, GALNT7, FKRP, CHPF, CHST13, B3GALT4, B3GALT2, FUT4, CHST1, FUT6, SLC35C1, GALNT2, OGT, GCNT4, CHSY1, CHST11, SLC35D2, CHST9, GCNT1, FUT5, B4GALNT3, GALNT11, LFNG, ST6GALNAC2, SLC35B2, CHST2, ABO, POMGNT1, B3GNT3, HS6ST2, SLC35B1, B4GALT6, EXTL2, LARGE1, B3GAT1, EXT1, HAS3, LARGE2, GALNT6, B4GALT4, B3GNT6, B4GALNT4, GALNT5, B3GLCT, CHST8, ST8SIA3, FUT7, HAS2, ST6GALNAC1, EXTL3, CHST3, GBGT1, ALG3, B3GNT7, ST3GAL3, GALNT1, B3GALT6, FUT3, ALG9, CHST15, HAS1, NDST1, GALNT3, UGT8, UGCG, ST6GAL2, B3GALT1, MGAT4A, ALG10, ST8SIA2, ST3GAL4, ALG1, B4GALNT2, POFUT2, FUT8, B3GNT8, MGAT4B, GALNT18, SLC35A3, A4GNT, GALNT17, CSGALNACT1, XYLT2, B3GALNT2, GALNT9, ST3GAL1, B3GALNT1, HS6ST1, B4GALT1, ST6GALNAC5, CHST7, ST3GAL2, GALNT8, GAL3ST3, HS3ST3B1, B3GNT2, MGAT5, ST3GAL6, GAL3ST4, ST8SIA5, HS2ST1, GCNT3, B4GAT1, SLC35D1, GALNT12, POMT2, C1GALT1C1, SLC35A2, POFUT1, B4GALNT1, B4GALT7, B3GNT5, B3GNT4, FUT9, GALNT10, DPM1, HS3ST3A1, UGGT2, FUT2, ALG2, CHST12, ST3GAL5, MGAT5B, C1GALT1, HS6ST3, GALNT4, ALG5, FUT1, B4GALT3, B4GALT5, MGAT3, ST6GALNAC6, HS3ST5, ALG8, HS3ST4, MGAT1, MGAT2, CSGALNACT2, CHST6, NDST4, GAL3ST2, ST8SIA6, B3GAT3, RFNG, ST6GALNAC3, XYLT1, GXYLT2, NDST3, ST8SIA4, SLC35D4, EXT2, POMT1, DPAGT1, EXTL1, GALNT14, MFNG, GCNT2, B3GALT5, B4GALT2, GXYLT1, SLC35A1, ST8SIA1, CHST5, NDST2, CHST14, POFUT3, UGGT1, GALNT15, ST6GAL1

Column: Data_Sheet_1.xlsx-Table_S2a-Table_S2a_Expression_difference_between_PHH_and_HuH7_cells_for_Figure_5A; Data_Sheet_1.xlsx-Table_S2b-Table_S2b_Expression_difference_between_PHH_and_HepG2_cells_for_Figure_5B
Genes (71): GSTM1, ADH6, GSTA5, MGST3, CYP2D6, CYP3A4, CYP2C18, CYP2B6, UGT2A3, ALDH3A1, GSTK1, UGT1A3, UGT2B28, MGST1, ADH7, UGT2B4, UGT1A6, UGT1A10, GSTO1, GSTA2, GSTA3, CYP3A43, MAOB, ALDH3B1, ALDH3B2, GSTM3, GSTT1, GSTZ1, UGT2B15, UGT1A8, CYP2C9, UGT1A9, CYP1A2, FMO1, CYP2A6, MAOA, CYP3A7, ADH5, UGT2B11, CYP2A7, CYP3A5, GSTT2, AOX1, UGT1A7, UGT2B10, UGT1A5, ADH1C, CYP2C8, UGT2B7, UGT1A4, CYP2C19, MGST2, UGT2B17, CYP2E1, GSTM5, FMO2, ADH1A, GSTM2, GSTA4, ADH4, GSTA1, FMO5, ADH1B, GSTO2, FMO4, ALDH1A3, UGT1A1, CYP2A13, GSTP1, FMO3, GSTM4

Column: Data_Sheet_1.xlsx-Table_S2a-Unnamed_4; Data_Sheet_1.xlsx-Table_S2b-Unnamed_4
Genes (42): ACSL6, CPT1C, ADH4, ALDH2, HADHA, ALDH3A2, ALDH1B1, ACOX1, ACADS, CPT1B, CPT2, ACADSB, ACSL1, ACOX3, ADH6, ADH1B, ADH1A, ACSL5, HADH, CYP4A11, ADH5, ECI1, ACAA2, ECHS1, ACADM, HADHB, ALDH9A1, EHHADH, GCDH, CYP4A22, ADH1C, ADH7, ACADL, CPT1A, ACSL4, ACAA1, ECI2, ALDH7A1, ACADVL, ACAT2, ACAT1, ACSL3

Column: Data_Sheet_1.xlsx-Table_S2a-Unnamed_8; Data_Sheet_1.xlsx-Table_S2b-Unnamed_8
Genes (43): HK3, CYB5R1, CYB5R3, NANS, PGM1, GMPPB, AMDHD2, FPGT, UAP1, GNPDA2, GNPDA1, GNE, GALK2, CHIA, UXS1, PMM2, GMDS, NPL, PMM1, GNPNAT1, FCSK, NANP, GFUS, PGM2, GFPT1, HK1, GALE, PGM3, CHIT1, GPI, HEXA, MPI, GALK1, GCK, RENBP, UGP2, GMPPA, HK2, UGDH, HEXB, GFPT2, CMAS, NAGK

Column: Data_Sheet_1.xlsx-Table_S2a-Unnamed_12; Data_Sheet_1.xlsx-Table_S2b-Unnamed_12
Genes (67): LEPR, AKT1, CHUK, AKT3, PRKAB1, SLC2A4, G6PC2, RXRB, CAMKK1, NFKBIA, CAMKK2, PPARA, TNFRSF1B, IKBKG, PRKAB2, AGRP, NFKBIE, NPY, TNFRSF1A, MAPK9, NFKBIB, SLC2A1, MAPK10, ACSL5, RELA, SOCS3, TRAF2, RXRA, PPARGC1A, ADIPOQ, CD36, PTPN11, CPT1C, PRKAG2, RXRG, PRKCQ, MTOR, IRS4, ADIPOR2, PRKAG3, TNF, IRS1, LEP, MAPK8, STAT3, PRKAG1, ACACB, PCK1, CPT1B, PRKAA1, STK11, ACSL3, ACSL6, NFKB1, TRADD, ACSL1, PRKAA2, JAK2, ACSL4, POMC, IKBKB, PCK2, G6PC1, CPT1A, ADIPOR1, IRS2, AKT2

Column: Data_Sheet_1.xlsx-Table_S2a-Unnamed_16; Data_Sheet_1.xlsx-Table_S2b-Unnamed_16
Genes (196): PTK2, LAMA4, VAV1, BRAF, FLNA, EGFR, COL1A1, FLNC, PAK3, THBS2, LAMA1, ITGB4, MYL12B, JUN, CHAD, ACTN4, ACTG1, AKT1, MAPK8, CRK, BAD, CRKL, ACTN2, CCND3, SHC2, ITGB6, VEGFD, COMP, PRKCA, BIRC2, PIK3R5, PIK3CD, RAP1A, PIP5K1C, COL5A2, ITGA10, PDGFD, PIK3CB, KDR, MAP2K1, PAK1, PIK3R3, MYLK2, LAMB4, COL6A6, PIK3CA, COL5A1, TNN, COL11A2, RASGRF1, SHC3, PDGFA, COL6A1, MYLK3, TLN1, ITGAV, ARHGAP5, ITGA4, VASP, COL2A1, COL3A1, PXN, PPP1CA, PDGFC, ARHGAP35, ACTN3, SOS1, GRB2, ROCK2, LAMA3, PPP1R12A, MYL5, ZYX, SHC1, PRKCG, ITGA1, RELN, ELK1, RHOA, PAK4, ITGB8, SHC4, VAV2, CCND1, PGF, ACTN1, ITGB7, VEGFA, MYL11, PPP1CB, COL6A3, MAPK9, PARVG, MYL9, VWF, ITGA5, PARVA, HGF, FLNB, VEGFB, COL11A1, ITGB1, LAMC2, COL4A2, LAMA5, SOS2, MAPK10, BCL2, BIRC3, CDC42, HRAS, PAK5, THBS3, EGF, DOCK1, RAC3, FYN, FLT4, ROCK1, IGF1, VEGFC, PAK2, RAPGEF1, TLN2, COL5A3, LAMA2, LAMB1, ACTB, CAPN2, RAC1, ITGA3, ILK, MAPK3, IBSP, CTNNB1, PARVB, CAV3, TNXB, ITGA9, THBS4, BCAR1, AKT3, AKT2, PDGFB, SRC, ITGA11, ITGA6, PAK6, FLT1, SPP1, CCND2, VAV3, RAC2, ITGA7, ITGA2B, CAV1, CAV2, MYLK, LAMC3, ITGB5, PRKCB, COL4A6, LAMB2, ITGA8, MYL7, MET, PDGFRA, PTEN, TNC, LAMB3, COL4A1, MYL2, MYL12A, LAMC1, COL1A2, XIAP, RAP1B, PIK3R1, COL4A4, ERBB2, IGF1R, TNR, GSK3B, DIAPH1, VCL, PDPK1, FN1, ITGA2, PDGFRB, RAF1, THBS1, PPP1CC, COL6A2, MAPK1, MYL10, PIK3CG

Column: Data_Sheet_1.xlsx-Table_S2a-Unnamed_20; Data_Sheet_1.xlsx-Table_S2b-Unnamed_20
Genes (81): COL4A4, COL6A2, ITGAV, LAMC2, COL11A1, LAMB2, LAMA2, LAMC3, COMP, CD44, SV2B, CHAD, THBS3, LAMC1, CD36, GP5, ITGB7, ITGB6, RELN, HMMR, ITGB5, COL5A1, COL4A2, THBS2, ITGA11, TNC, SDC2, TNR, COL1A1, LAMB3, ITGA10, FN1, COL6A3, COL4A6, ITGB8, GP1BA, COL1A2, COL11A2, LAMA5, GP9, ITGA2, TNXB, COL4A1, ITGA3, GP1BB, GP6, ITGA7, COL2A1, THBS1, COL5A2, ITGA9, LAMA4, THBS4, LAMA1, HSPG2, LAMB1, ITGA5, LAMA3, COL6A6, ITGB1, SDC4, COL5A3, ITGA6, DAG1, ITGA4, SDC3, ITGA8, SV2A, VWF, ITGA1, COL6A1, ITGA2B, COL3A1, ITGB4, SPP1, SDC1, LAMB4, IBSP, SV2C, TNN, CD47

Column: Data_Sheet_1.xlsx-Table_S2a-Unnamed_24; Data_Sheet_1.xlsx-Table_S2b-Unnamed_24
Genes (68): DDB2, SERPINB5, SFN, BBC3, MDM4, CDKN2A, CHEK2, APAF1, CDKN1A, ATM, BAX, SHISA5, CCNG2, CASP3, CCND3, GTSE1, GADD45G, SESN1, SERPINE1, TP73, ADGRB1, GADD45B, CCNB2, PMAIP1, RRM2, PTEN, BID, FAS, CYCS, RRM2B, SESN2, TP53AIP1, TSC2, CDK2, CCNB1, RPRM, CCND2, TNFRSF10B, CASP9, PERP, TP53I3, CDK4, RCHY1, CCNE1, TP53, CASP8, SESN3, MDM2, EI24, CCND1, CHEK1, COP1, IGFBP3, CCNB3, CCNG1, CCNE2, PPM1D, ZMAT3, CDK6, PIDD1, IGF1, CD82, STEAP3, ATR, THBS1, CDK1, GADD45A, SIAH1

Column: Data_Sheet_1.xlsx-Table_S2a-Unnamed_28; Data_Sheet_1.xlsx-Table_S2b-Unnamed_28
Genes (239): LGALS3BP, IL27, PVR, QSOX1, PRR4, CHI3L1, NDP, EREG, IL15, LIPE, CXCL2, CETP, PLA2R1, ENDOU, CP, FSTL1, DKK3, CTRL, INHA, CPN1, IL17A, IL5RA, ANGPTL2, RS1, CFH, SEMG2, IL1B, TAC3, SFRP4, GPX3, CEACAM8, HPX, IL12B, PCSK5, NOG, FBLN1, SDF2, IL9R, IL12A, KDSR, CCL14, FGF10, IL1RN, GHRL, EDN1, CD5L, ANGPT2, IGFBP1, RBP4, CFHR1, SFRP5, LYZ, VEGFA, PTHLH, FGL1, CCL13, CFP, ATRN, PCSK9, ANGPTL3, LECT2, FCN3, CHI3L2, CXCL1, VWC2, APOA5, PRSS8, SOD1, IL1A, FGF5, MMP3, ADM, SMR3B, AIMP1, SCUBE1, GRP, MEP1B, TPT1, MBL2, SERPINA1, UTS2, ANG, APOA2, IL32, GPC1, CXCL8, TGFBI, SLIT1, CRLF1, ORM2, INHBA, WFDC12, SCGB1D2, EPO, AKR1B1, MMP20, ANGPTL1, IL5, FGL2, PTN, PGC, SFN, LCAT, MYOC, APCS, C8A, APOL1, C1QA, EGFL6, NUCB2, NUCB1, IDE, LALBA, LBP, UTP11, FGF9, IL4, NPY, KLK5, ASIP, SHH, COLQ, CCL15, FGF2, KL, SCRG1, WFDC2, FGG, PCSK2, MMP10, CSF3, CPB2, F2, LEP, FGFBP1, HABP2, LGALS8, SLIT3, MMP8, SEMG1, MMP7, VEGFD, KLK8, REN, TNFAIP2, FGF18, COL25A1, PLA2G3, CARTPT, REG3A, TCN2, MMP9, FKTN, IK, IL26, CFHR3, AMY2A, HYAL1, AMH, MEP1A, SEMA3F, FXYD6, INSL4, FJX1, DLK1, WNT5A, CDH13, TAC1, EBI3, HTRA1, AREG, CCL2, SECTM1, LOXL2, CCL7, CCL22, CCL1, SCGB1D1, DKK2, FGF16, ORM1, PRH2, EFNA5, FLT1, FBN1, YARS1, RTN3, CXCL3, CALCA, IGFALS, IL16, FGF17, FGA, SCG2, LGALS7, SERPINA7, CRISP1, C5, CYTL1, C2, HDGF, CCL4, COPA, SST, CPA1, DKKL1, APOD, PRSS3, ANOS1, SPN, SFRP1, FGF12, IL6, SEMA3E, EDDM3A, MSMB, FGB, IL17C, APOA1, SRGN, IL3, C1QB, FSTL3, GNLY, MMP2, OSM, IL13RA2, MMP13, HBEGF, MFNG, PCSK1N, GREM1, CRISP2, TGFB1, CXCL9, WNT2B, CCL20, PLG, PSAP

Column: Data_Sheet_1.xlsx-Table_S2a-Unnamed_32; Data_Sheet_1.xlsx-Table_S2b-Unnamed_32
Genes (128): CNTN2, CNTNAP2, ITGB8, HLA-DRB1, ICAM2, NEO1, CLDN15, HLA-DRA, HLA-B, HLA-DOA, HLA-F, CD40, ESAM, VCAM1, HLA-DQB1, CD8B, ITGAL, CDH15, JAM2, SELE, CD2, NRCAM, PDCD1, CD99, SDC2, CLDN17, CLDN8, CADM3, SPN, CDH5, NLGN3, MPZ, JAM3, CLDN20, CD274, CNTNAP1, CLDN16, HLA-A, CLDN19, ICOS, CLDN4, ITGB2, NLGN1, SELP, CLDN11, HLA-DQA2, HLA-E, HLA-DQA1, ITGAM, ITGB7, ICAM3, NRXN1, ITGB1, CD40LG, CLDN22, ITGA4, NCAM1, CADM1, NLGN2, NLGN4X, CLDN14, NRXN3, CD8A, HLA-DOB, CLDN7, SIGLEC1, GLG1, CD86, CLDN3, CDH2, ICAM1, ITGAV, PTPRM, CLDN9, PTPRF, CDH1, CLDN23, NRXN2, L1CAM, PTPRC, ALCAM, CD80, CLDN18, MPZL1, CDH3, CD6, MAG, SDC3, PDCD1LG2, HLA-DPA1, CLDN1, CD28, MADCAM1, SELL, NECTIN3, CTLA4, NEGR1, NFASC, VCAN, HLA-DPB1, ICOSLG, ITGA8, HLA-DMA, CD276, CLDN10, OCLN, CD58, CDH4, ITGA6, CD226, CLDN6, HLA-DRB5, HLA-C, SDC1, CD34, CD4, HLA-G, NECTIN1, NCAM2, SDC4, CNTN1, CLDN2, SELPLG, PVR, ITGA9, NECTIN2, CD22, CLDN5

Column: Data_Sheet_1.xlsx-Table_S2a-Unnamed_36; Data_Sheet_1.xlsx-Table_S2b-Unnamed_36
Genes (72): GALNT10, RPN1, MOGS, ALG10B, GALNT5, GALNT13, ST6GALNAC1, GALNT14, MGAT4B, ALG1, MGAT5B, ST3GAL2, DPAGT1, ALG6, ALG13, MGAT1, DPM2, ALG12, C1GALT1C1, DDOST, FUT8, GCNT3, GALNTL5, ALG10, ALG2, STT3A, GALNT4, ST6GAL1, RFT1, ALG14, ALG8, MGAT4A, B4GALT5, MAN2A1, ALG3, GCNT4, B4GALT3, MAN2A2, RPN2, MGAT2, GALNT11, MAN1C1, GANAB, B3GNT6, TUSC3, STT3B, MAN1A1, GALNT6, MGAT3, DPM3, GALNT3, MAN1A2, DPM1, ALG5, B4GALT2, MGAT5, GALNT12, B4GALT1, GALNTL6, C1GALT1, DAD1, DOLPP1, GALNT1, GALNT2, GALNT7, ALG11, ST3GAL1, GALNT17, GCNT1, GALNT8, MAN1B1, GALNT9

Column: Data_Sheet_1.xlsx-Table_S2a-Unnamed_40; Data_Sheet_1.xlsx-Table_S2b-Unnamed_40
Genes (219): STEAP2, MALL, GGA3, RPGR, FUT7, AP1G2, PSEN1, RNF144A, VPS45, PICK1, PLIN3, GOLGB1, SLC35A1, FGD2, FUT4, RAB11A, GOLGA1, DOP1A, RAB14, LAPTM4A, QSOX1, B4GALT7, LDLRAP1, CSPG5, ABCG1, LARGE1, ZFYVE1, SACM1L, AP3B1, AP3D1, ENPP7, CHST6, CAV1, ATP7B, SPG21, GOSR1, RAB36, KDELR2, RHOT2, RAB6A, BET1L, SLC35A3, CLINT1, NECAB3, TYR, COPG2, AP4B1, HIP1, PLD1, KCNJ6, VAMP4, SCYL3, OPRM1, STS, IL15, LPCAT1, GLA, RGS19, PRKN, STIP1, GOLGA5, FUT6, LMAN1, PSENEN, ARAP1, CLDN17, CHST2, GGA1, RHOT1, GBF1, PI4KA, ARCN1, ATP2C1, RBFOX1, KIF1C, AP3S2, ICA1, AFTPH, CHST4, LMAN2L, SEC14L1, SNX17, RAB30, PCSK7, AP1G1, ITM2C, SLC35B4, FUT1, CLASP1, FURIN, PKN3, FUT9, CEP57, SYNRG, SRGN, HOOK3, CHST5, VAPB, EXT1, YKT6, MAP4K2, ECPAS, PKMYT1, MPHOSPH9, ACHE, RER1, KIF20A, COG5, FUT5, SYNE1, FUT2, FGD6, COG7, COG3, COPZ1, SLC35B2, TMEM43, MAN1C1, TRIM23, CHST10, FGD4, COG2, PSEN2, GGA2, FGD1, F2RL1, SLC30A5, B3GALT5, HTT, ADAM10, SGMS1, BET1, NCSTN, ARL1, CORO7, SMPD4, ATP7A, TAPBP, AVPR2, USO1, ACO1, PCSK5, BNIP3, GOLIM4, CALU, NBEA, ANK3, COPB1, CLASP2, DSE, TMED10, ENTPD4, AP4M1, OCRL, COX18, GKAP1, ATXN2, HERC1, COPB2, POFUT3, SLC9A7, PPT1, UNC13B, OPALIN, DOP1B, GOLGA3, TAS2R16, AP1S1, GOLGA2, HS3ST1, GOPC, KCNA5, EXT2, SI, ARFGEF2, COPA, SECTM1, COG6, RASSF9, B4GALT1, STX5, B3GALT6, CLCN3, MYO6, AP3B2, TGOLN2, ARFIP1, COG1, GLG1, F2R, IGF2R, NTSR1, COG4, DYNC2H1, GOLGA4, SGMS2, FGD5, PTGDS, PCSK2, CBY1, TRAPPC4, PAK4, OPTN, CXCL14, APH1A, DNM1L, STX10, COPE, TSC2, RAB1B, GALNT4, GLCE, CLN5, GOLM1, FIS1, PRNP, CCDC88A, ATP1A3, GNAS

Column: Data_Sheet_1.xlsx-Table_S2a-Unnamed_44; Data_Sheet_1.xlsx-Table_S2b-Unnamed_44
Genes (133): SKP1, PIAS1, CUL3, UBE2D1, FBXO2, TRIM32, UBE2QL1, SOCS3, UBE2M, SIAH1, FANCL, FZR1, CBLB, FBXO4, ANAPC1, BTRC, CBL, RBX1, ERCC8, UBOX5, UBE2I, UBE2J1, CDC27, DDB2, UBE2J2, CUL5, UBE2D3, CUL7, MAP3K1, PIAS3, FBXW8, PIAS4, ANAPC7, UBE2L3, UBE2Q2, CUL2, CUL1, UBE3A, MDM2, PRKN, UBE2NL, TRIM37, UBE3C, CUL4B, UBA6, CDC26, NHLRC1, UBE2A, CDC20, ITCH, ANAPC10, TRIP12, HERC2, COP1, UBE4A, BIRC2, CDC34, ANAPC13, UBE2E2, FBXW11, UBA2, HERC3, UBE2Q1, PML, HERC4, SYVN1, PRPF19, UBE2K, DDB1, UBA7, AIRE, ANAPC4, UBE2Z, ANAPC5, RHOBTB2, HUWE1, RNF7, PIAS2, RCHY1, UBE2N, UBE2H, PPIL2, CDC16, UBE3B, UBE2O, NEDD4, ANAPC11, HERC1, CBLC, UBE2G2, UBE2R2, SKP2, WWP1, UBR5, UBA1, BIRC3, XIAP, SMURF2, UBE2S, UBE2W, DET1, ELOB, FBXW7, CDC23, BIRC6, UBE2D4, UBE2G1, UBE2C, ELOC, UBA3, KLHL9, ANAPC2, NEDD4L, UBE2D2, VHL, MID1, SAE1, UBE2L6, SMURF1, WWP2, STUB1, KLHL13, UBE2U, UBE2E1, TRAF6, MGRN1, UBE2E3, UBE2B, SOCS1, KEAP1, CUL4A, BRCA1, UBE4B

Column: Data_Sheet_1.xlsx-Table_S2a-Unnamed_48; Data_Sheet_1.xlsx-Table_S2b-Unnamed_48
Genes (148): WNT1, DKK1, WNT7B, CAMK2G, WNT10A, FOSL1, FRAT2, MAP3K7, AXIN1, CTBP1, FZD2, GSK3B, CREBBP, MAPK10, DAAM2, RAC1, PRKACG, PPP3CC, FZD4, WNT11, FZD6, CSNK1A1L, DKK2, TP53, FZD3, CSNK1E, PPP2R5E, TBL1Y, CAMK2A, SMAD2, NFATC2, CHD8, CSNK2B, ROCK2, NKD1, PPARD, CUL1, CCND3, TCF7L1, CTNNBIP1, WNT2B, PLCB1, NFAT5, WNT5A, DVL1, PLCB2, RAC2, DAAM1, WNT16, PPP3R2, CCND2, PLCB4, WNT9A, PPP2R5B, PPP3R1, PORCN, WNT4, APC2, FBXW11, RUVBL1, PPP2CA, DVL3, SMAD3, CSNK2A1, FZD8, PRKCA, TCF7L2, TBL1X, LRP6, FRAT1, MMP7, FZD10, CER1, TBL1XR1, WNT5B, FZD1, CAMK2B, RHOA, CTNNB1, PRKCB, DKK4, JUN, PPP2R1A, WNT8B, CTBP2, PSEN1, SMAD4, SFRP4, PRICKLE2, CSNK2A2, SFRP2, PPP2R1B, WNT7A, NKD2, SKP1, NFATC1, AXIN2, EP300, WNT6, VANGL2, PPP2CB, MYC, CSNK1A1, WNT8A, ROCK1, LEF1, SFRP1, PRKACB, PPP3CA, DVL2, PRKCG, CCND1, WNT9B, PPP3CB, PLCB3, WNT2, TCF7, NLK, SFRP5, PPP2R5C, PPP2R5D, APC, SIAH1, CHP2, WNT3A, WNT10B, MAPK8, CAMK2D, WNT3, PRICKLE1, VANGL1, FZD7, BTRC, NFATC4, CXXC4, MAPK9, SENP2, PRKX, LRP5, CACYBP, FZD9, WIF1, RBX1, NFATC3, SOX17, RAC3, FZD5, PRKACA

Column: Data_Sheet_1.xlsx-Table_S2a-Unnamed_52; Data_Sheet_1.xlsx-Table_S2b-Unnamed_52
Genes (84): BMP7, LTBP1, THBS2, ACVRL1, AMHR2, IFNG, ACVR1C, INHBE, ID2, CUL1, RPS6KB2, SMURF2, LEFTY1, SMURF1, SP1, TFDP1, SKP1, GDF7, PPP2CA, EP300, BMP6, THBS3, SMAD4, RBX1, GDF6, MAPK3, SMAD2, BMP8B, E2F5, SMAD1, FST, COMP, GDF5, ZFYVE16, CREBBP, THBS4, CDKN2B, BMPR1A, ZFYVE9, ROCK2, MAPK1, SMAD7, TGFBR1, PPP2R1B, NOG, BMP2, ACVR2B, TGFB3, INHBB, TGFB1, BMPR1B, SMAD5, ID4, LEFTY2, ID3, RBL2, BMP5, RPS6KB1, SMAD6, MYC, ACVR2A, BMPR2, NODAL, PITX2, BMP8A, DCN, BMP4, INHBC, ROCK1, THBS1, PPP2R1A, ACVR1, SMAD3, PPP2CB, SMAD9, RHOA, TNF, TGFB2, E2F4, TGFBR2, CHRD, INHBA, ID1, AMH

Column: Data_Sheet_1.xlsx-Table_S2a-Unnamed_56; Data_Sheet_1.xlsx-Table_S2b-Unnamed_56
Genes (123): STAG1, ANAPC2, CDK2, MAD2L1, WEE1, HDAC1, ANAPC1, MCM6, ATM, ANAPC11, HDAC2, CDKN2C, ABL1, DBF4, CDKN1C, CUL1, GADD45G, CCND2, RBL2, SMC1A, MAD2L2, CCND1, CDKN2D, RBX1, ORC4, TGFB3, E2F1, TFDP2, SMC1B, CDKN2B, SMC3, PKMYT1, PLK1, CDC25C, ATR, ANAPC4, CREBBP, E2F3, CCNA1, CDC25B, ANAPC13, MCM7, CHEK2, MCM2, E2F4, WEE2, EP300, GADD45A, CCNE1, CDC14A, CDC45, CDKN2A, YWHAQ, MAD1L1, CDK6, CDC27, BUB1B, ORC5, SKP1, ANAPC10, TP53, CHEK1, GSK3B, ANAPC7, MDM2, BUB3, SFN, MCM3, E2F5, BUB1, ORC3, GADD45B, ORC6, CDC14B, MCM4, YWHAZ, SMAD3, FZR1, ORC2, CCNH, CCNA2, CDK1, CDKN1B, CCNE2, STAG2, YWHAG, E2F2, SMAD2, ZBTB17, YWHAE, CDC20, CDC26, CDC25A, TGFB1, CDK7, CDK4, ESPL1, PCNA, CDC16, TGFB2, CCNB1, ANAPC5, CCNB2, RAD21, TTK, CDKN1A, CCNB3, MCM5, CDC7, CDC6, PTTG1, YWHAH, CDC23, TFDP1, ORC1, RB1, PTTG2, MYC, YWHAB, SMAD4, PRKDC, SKP2, CCND3

Column: Data_Sheet_1.xlsx-Table_S3-Table_S3_Expression_profile_of_glycogenes_from_hepatic_cells
Genes (215): ST8SIA2, ST6GALNAC3, ALG11, CHST1, B3GAT1, PIGB, CHST14, B3GAT2, POFUT3, PIGZ, CHST15, B3GNT7, MGAT5B, SLC35B3, CHST3, ST6GALNAC4, XYLT2, CHST13, ST8SIA3, B4GALT3, CHST5, ST3GAL3, HS3ST1, LARGE2, B4GALT4, C1GALT1, PIGU, MGAT5, B4GALNT4, ST3GAL5, ST6GALNAC2, ST3GAL6, B3GNT5, PIGH, B3GNT2, GALNT14, FUT5, UGGT1, ALG13, SLC35D4, FKTN, HS3ST3B1, B3GALNT2, SLC35D1, NDST1, POMT2, POMGNT2, B4GALT7, ALG3, FUT3, ST8SIA6, XYLT1, POMT1, GXYLT1, OGT, SLC35A1, ST3GAL2, A4GNT, CHST12, GALNT3, B3GLCT, B3GNT6, EXTL2, B3GNT4, ST3GAL1, PIGW, B4GALNT1, GCNT3, RFNG, UGGT2, ALG6, POMK, GALNT4, PIGP, EXT1, HS3ST2, GALNT5, GBGT1, PIGY, EXT2, ST3GAL4, A4GALT, MGAT3, ST6GALNAC1, HAS1, CHST2, B3GNT3, B4GALT5, PIGL, HAS3, ALG8, GAL3ST1, MGAT2, B3GALT4, GALNT17, UST, ALG14, PIGO, MGAT4A, ALG9, GALNT9, SLC35D2, SLC35B4, FUT1, PIGX, HS3ST3A1, GCNT4, SLC35B1, HS3ST4, FUT8, GALNT11, PIGA, ALG12, PIGK, ALG10, FKRP, POFUT2, NDST3, DPM1, POMGNT1, SLC35C1, CHST10, B4GALNT3, HS2ST1, B4GALT2, FUT7, ALG2, DPAGT1, SLC35A2, SLC35B2, PIGQ, GALNT2, ST6GALNAC5, EXTL1, GAL3ST4, POGLUT1, SLC35A3, EXTL3, B3GALT6, ALG5, CHSY1, B3GNT8, NDST4, ST8SIA5, B3GALT5, PIGF, PIGT, GCNT1, GALNT18, MFNG, ST6GAL1, CHST7, DPM2, FUT2, CHST4, LARGE1, FUT9, GALNT10, CHST8, ST8SIA1, ST6GAL2, ST6GALNAC6, GALNT8, GALNT15, B3GAT3, GPAA1, LFNG, PIGV, GALNT6, CHST6, B4GALT6, CSGALNACT2, XXYLT1, HS6ST1, GALNT12, B4GALNT2, HS6ST2, PIGC, CHST9, GALNT7, DPM3, B4GALT1, GXYLT2, MGAT1, UGT8, UGCG, ST8SIA4, B4GAT1, B3GALT1, ALG1, MGAT4B, PIGS, EOGT, POFUT4, POFUT1, GALNT1, PIGG, CHPF, B3GALT2, CSGALNACT1, HS6ST3, PIGM, FUT4, GALNT13, FUT6, GAL3ST2, B3GALNT1, GALNT16, GAL3ST3, HS3ST5, NDST2, CHST11, HAS2, C1GALT1C1, PIGN

Column: Data_Sheet_1.xlsx-Table_S3-Unnamed_36
Genes (214): ST6GAL1, SLC35A2, ALG9, GALNT13, FUT8, ALG5, PIGT, B3GAT1, ST3GAL4, XYLT1, B4GALNT1, EXTL3, B4GALT4, ST3GAL3, PIGP, HS3ST1, CHPF, ST8SIA2, FUT4, HS6ST1, EXTL1, ST6GALNAC4, EXTL2, SLC35D4, PIGY, B4GALT5, HS3ST3A1, HAS3, CHST14, PIGF, B3GALT6, MGAT5B, POMGNT1, MGAT1, GALNT12, GCNT1, UST, ALG11, POGLUT1, FUT3, ST8SIA5, ALG6, POFUT2, HS3ST3B1, A4GALT, OGT, GPAA1, CHST7, HS6ST2, ALG14, PIGV, MGAT4A, FUT9, PIGH, PIGA, PIGN, UGGT2, CHST2, POMT1, HAS2, CHST1, SLC35B1, PIGQ, LFNG, EXT2, ST8SIA4, GALNT8, MGAT3, POFUT3, ST6GALNAC5, PIGX, PIGO, B4GALT7, HS6ST3, ST6GALNAC2, B3GALNT1, GCNT4, ST6GAL2, UGT8, GALNT3, PIGC, B3GAT2, PIGS, CHST13, GBGT1, CHST3, B3GLCT, HS3ST5, DPM3, CHST9, ST6GALNAC1, CHST5, ST8SIA1, SLC35D2, DPM2, EOGT, SLC35B4, C1GALT1C1, ST3GAL6, ALG1, GAL3ST1, GALNT17, GAL3ST4, PIGB, FUT1, FUT2, B3GALT1, CSGALNACT2, CHST15, SLC35B3, GALNT6, FUT7, B3GNT5, B3GAT3, FKTN, GALNT7, CHST8, PIGM, B4GALNT4, CHST11, NDST3, POMT2, XXYLT1, GALNT14, B3GNT6, HS2ST1, GALNT9, ALG13, PIGG, ALG12, PIGU, CHST6, MGAT2, ALG3, B3GNT3, GXYLT1, GALNT10, UGCG, POMGNT2, NDST4, ST8SIA6, B4GALT3, NDST2, PIGL, GALNT16, CHSY1, SLC35A3, HS3ST4, ST6GALNAC6, B4GALNT3, ST3GAL5, GALNT2, B3GNT8, GALNT5, B3GALNT2, ST3GAL2, B3GNT4, POFUT1, PIGK, UGGT1, B3GALT2, B4GALT1, GALNT1, B4GALNT2, B3GNT2, SLC35D1, GCNT3, MGAT5, FUT6, SLC35A1, HS3ST2, CHST4, FKRP, POMK, RFNG, MGAT4B, XYLT2, NDST1, DPM1, ST6GALNAC3, PIGW, A4GNT, GXYLT2, CHST12, POFUT4, GALNT15, GAL3ST2, B3GNT7, B3GALT4, LARGE2, GALNT4, ALG10, LARGE1, SLC35C1, MFNG, ALG2, GALNT18, GAL3ST3, GALNT11, ALG8, EXT1, PIGZ, HAS1, SLC35B2, B4GALT2, FUT5, DPAGT1, C1GALT1, ST3GAL1, B3GALT5, ST8SIA3, CSGALNACT1, CHST10, B4GALT6

Column: Data_Sheet_1.xlsx-Table_S4-Table_S4_Comparison_of_the_expression_of_glycogenes_and_biomarker_candidates_in_RNA-Seq_data_extracted_from_the_TCGA-LIHC
Genes (256): HS3ST3B1, MGAT4B, SLC35A3, GALNT15, MGAT4A, SLC35A2, FGG, FKRP, CHSY1, FUT8, GALNT13, GALNT6, AFM, AHSG, MGAT5, EXTL3, UGGT1, LARGE1, ALG1, PIGU, B4GALT4, LARGE2, B3GAT3, PIGF, HS3ST3A1, EXTL2, SLC35B2, TF, APOD, B3GNT2, RFNG, B3GALT5, SLC10A1, PIGZ, EXTL1, FUT2, ALG11, GALNT14, ST6GALNAC4, MASP1, CHST2, CSGALNACT2, GALNT2, PIGT, CHPF2, ST8SIA4, SLC35B3, ST3GAL2, ICOSLG, MGAT1, GALNT10, XYLT1, A1BG, PIGQ, DPM2, B4GALT3, B3GNT7, AFP, CHST9, ST6GALNAC2, GALNT1, HS6ST1, SLC35A1, C4BPB, AZGP1, B4GALT6, B4GALT2, SHBG, B4GALNT3, ALG13, CPN2, GALNT5, CHST3, ST3GAL5, PGLYRP2, DPAGT1, ALG3, NDST3, B3GNT6, OGT, POMGNT2, POFUT1, POFUT2, GALNT11, ST6GALNAC6, GALNT8, GCNT3, ST8SIA3, PIGC, GALNT16, FUT7, HS6ST2, SLC35B1, SLC35B4, EXT1, ITIH2, B3GALNT1, B4GALT7, F5, C1GALT1C1, ALG14, EXT2, C1R, FKTN, ST8SIA1, ST6GALNAC1, MGAT5B, FN1, GAL3ST2, C1GALT1, PIGM, HS2ST1, HS3ST2, B4GALNT4, HAS3, UST, LGALS3BP, ST8SIA2, POMGNT1, SERPINA7, B4GAT1, POFUT3, HAS2, CSF1R, ST3GAL6, HAS1, MGAT3, CHST14, GPAA1, PTGDS, FUT4, ICAM2, HRG, B4GALT5, GALNT3, MGAT2, ALG5, ABO, GALNT4, ST8SIA5, ST6GALNAC3, HS6ST3, GALNT7, GALNT9, XYLT2, GALNT12, B3GNT5, PIGP, GAL3ST4, B4GALT1, CHST10, SERPINA3, B3GALT4, FUT5, CHST13, B3GALNT2, ALG2, B3GALT2, NDST1, B3GALT6, GAL3ST3, B3GNT3, HS3ST5, PIGG, NRP1, B4GALNT1, GCNT1, GALNT18, PIGA, CHST7, PIGH, PIGR, EOGT, CHST15, PIGO, B3GNT8, CSGALNACT1, ST3GAL4, DPM3, CHST12, GCNT4, POMT2, ST8SIA6, PIGL, SLC35D2, GBGT1, CHSY3, PIGX, NDST4, CHPF, SERPINA1, GXYLT2, ALG9, PIGB, PIGY, PIGV, ALG6, LAMP2, ALG8, ST6GALNAC5, B3GNT4, B4GALNT2, GALNT17, HS3ST1, ALG10, CHST6, A4GALT, FUT1, B3GALT1, F13B, POGLUT1, ORM2, FUT6, B3GAT2, NDST2, FUT3, C4A, SLC35C1, ST6GAL2, GAL3ST1, FGB, B3GLCT, XXYLT1, CHST4, ALG12, POMK, UGCG, COMP, UGT8, B3GAT1, CPB2, ST3GAL3, CHST8, PIGN, HS3ST4, MFNG, CHST5, DPM1, PIGS, C4BPA, FUT9, CHST1, ST6GAL1, A4GNT, POFUT4, PIGK, PIGW, GCNT2, GXYLT1, LFNG, SLC35D1, GOLM1, UGGT2, POMT1, CHST11, ST3GAL1

Column: fonc-10-01224.nxml--Candidate_gene_symbol
Caption: MS data by adding information on the expression level of the candidate glycoprotein biomarkers (**Table 1**)  Expression of biomarker candidates*A1BGAFMAFPAHSGAPODAZGP1C1RC4AC4BPAC4BPBCOMPCPB2CPN2CSF1RF13BF5FGBFGGFN1GOLM1HRGICAM2ICOSLGITIH2LAMP2LGALS3BPMASP1NRP1ORM2PGLYRP2PIGRPTGDSSERPINA1SERPINA3SERPINA7SHBGSLC10A1TF
Genes (38): NRP1, ICOSLG, PGLYRP2, GOLM1, CPN2, AFP, C4BPA, APOD, MASP1, AHSG, SHBG, C4A, C1R, TF, PIGR, COMP, FGG, CPB2, A1BG, SERPINA1, AZGP1, ICAM2, CSF1R, FN1, PTGDS, SLC10A1, ORM2, SERPINA3, HRG, AFM, FGB, LAMP2, ITIH2, F5, LGALS3BP, C4BPB, F13B, SERPINA7
